Paper: PMC11744500
Source: Rummagene, which extracts columns of genes from supplementary tables. Genes are given as human symbols even where the study used another organism, and not in the table's order.

Column: am4c12857_si_001.pdf-0-Gene_Symbol
Genes (23): COG6 PLEC RTF2 COMMD6 CUX1 SF1 DCAF8 CHLSN SP100 MAPRE2 POTEJ RAB2A DES ARL6IP4 HDGFL2 SERPINE2 TPM4 MED28 GNB4 BRD3 VPS72 NDUFA7 NRAS

Column: am4c12857_si_001.pdf-1-ABI2
Genes (22): HK2 CLIP2 PPFIA1 HOOK3 ARL8B TAP1 MED9 SLMAP MRGBP GPC1 RNASEH2C MPHOSPH6 IL4I1 SEC16A RFX1 GRHPR SYNE1 RNF214 COG4 STAT2 EIF4G3 PDZD11

Column: am4c12857_si_001.pdf-2-FILIP1L
Genes (26): LAMTOR5 SPTLC1 MPV17 PTER SAP30 TRPV2 COL4A1 ERCC4 CDC42EP4 HAUS1 PRPSAP1 TEP1 TBCA SPG7 UBXN6 NIPSNAP3A ZFTA CNOT7 INHBA RAI1 LIN52 OSTM1 N4BP2L2 HSDL2 COL18A1 CRTC2

Column: am4c12857_si_001.pdf-3-MYEF2
Genes (22): CDH5 TIMM9 APPL2 RABEP1 SIX4 LAMTOR3 EP300 WBP4 CNOT3 LEMD3 MRPS9 DYNLT1 ELP4 FTH1 NUP153 SARS2 CNOT11 PIH1D1 TMEM263 OGFR COASY RBBP5

Column: am4c12857_si_001.pdf-4-MRPS18B
Genes (22): DNPH1 ATG16L1 HIRA ADD1 TRIM41 PITHD1 C1orf50 ZNF532 TOM1 SGF29 CEP44 MYDGF CCDC9B MRPL9 FLI1 PKN1 SPC24 SMPD4 CZIB CLOCK ARL14EP ZNF512B

Column: am4c12857_si_001.pdf-5-COPS5
Genes (25): TCP11L1 FLOT2 STAM FOXK2 NDUFB8 CASP4 WDR83 IRF9 DKK3 MRPL54 C3 ADD3 USP46 ALOX15B ZBTB3 PLAT VPS33B CCBE1 DNAJC21 MRPL50 SLX9 TIE1 NRCAM STRIP1 FARS2

Column: am4c12857_si_001.pdf-6-ARHGEF12
Genes (24): STOM HTATSF1 EXOC7 MOB4 PPM1B HBP1 TAF5L GTPBP1 TAMM41 TAF3 LMAN1 TADA3 CWF19L2 CYB5R1 DHFR LACTB2 UTP25 PTPRJ NIT1 KANSL2 FKBP9 MYL5 MGST2 POLE3

Column: am4c12857_si_001.pdf-7-WDR11
Genes (25): MESD DFFA TWIST2 RBM3 DPF3 UBAC1 ANAPC13 QPRT TRIR RGCC NDE1 EDEM3 TIMM10B CBLL1 COA7 RASSF8 IFT52 KLF5 AFDN POLB AK3 UQCC3 AP1G2 C1orf56 EXOC3

Column: am4c12857_si_001.pdf-8-EPC2
Genes (24): FBXL12 ARL5C CHID1 AKR7A2 CLPP RBIS OASL SLURP1 SOD2 ISOC2 POLR2M HEBP2 ZNF318 ZEB1 ANKS1A JDP2 KCMF1 EXOC4 EDF1 MCC CLEC2A RABGGTA RHOT1 MLEC

Column: am4c12857_si_001.pdf-9-SLC1A3
Genes (23): DUSP11 TANK PPP1R12C LSM4 GOLIM4 ELL IQCN HELZ2 IRAK2 MRPL24 CFAP100 CCDC88C NAE1 MICALL1 PRXL2C KIRREL1 SLC2A1 ERGIC1 RBM45 PLEKHM3 C12orf57 AGL RBPMS

Column: am4c12857_si_001.pdf-10-ARHGEF17
Genes (25): YOD1 COMMD1 ZMAT2 ARHGAP23 PDE8B BRK1 CYP2C18 TBCK CYB5B BFSP1 ZNF185 CASP8AP2 AXDND1 NECAP1 LGMN MRPS34 NDUFAF1 ABTB3 CALCOCO1 BKGD MIB1 SERBP1 OTC PLEKHA1 PEX5

Column: am4c12857_si_001.pdf-11-PHF11
Genes (25): CCDC57 RFX5 SLC47A2 MPI SBF1 RPS6KL1 FANCF SORBS1 MPND POM121C TOR1AIP2 CENPT ABITRAM ANKHD1 DAB2 PDPR H6PD OSBPL11 KIF15 TLR2 MPDZ LACTB WDR91 CNTNAP5 MYOM2

Column: am4c12857_si_001.pdf-12-HABP4
Genes (26): CCDC85B SAMD9L ZC3H7B PRSS38 NR2C1 HOMER1 LSS SUPV3L1 VPS13A BLOC1S3 FHL3 FGF1 TCIRG1 ZMYND11 CNNM1 MRPS5 MTTP SPTBN5 STAMBP ATP6V1H SAV1 MRPL21 PIN1 PPHLN1 S100A6 EXOC5

Column: am4c12857_si_001.pdf-13-RAB23
Genes (11): PLCB4 PARS2 FREM1 CDR2L DCUN1D1 NAT1 GZF1 TAB2 NPAS2 DYNC2H1 BCAR1
